Paper: PMC13572529 (part 1 of 2)
Source: Rummagene, which extracts columns of genes from supplementary tables. Genes are given as human symbols even where the study used another organism, and not in the table's order.

Column: mmc2.xlsx-Supplementary_Table_S1-Unnamed_1
Genes (30): ATP1A1, ATP2A3, BCL2, CA4, CALB1, CALR, CANX, COL4A3, COL4A4, COL4A5, COPE, DNAJC3, FGF10, FGF22, FGFR1, FN1, HSP90B1, HSPA5, HTR2B, OXTR, PDIA3, SEC23B, SEC63, SLC26A9, TRPA1, TRPC7, TRPM6, TRPV1, TRPV2, VDR

Column: mmc3.xlsx-DEGs_EMvsINI-Genes
Genes (357): ABTB3, ADAMDEC1, ADAMTS17, ADAMTS18, ADAMTSL1, ADGRG2, ADM2, ADRA2A, AGBL1, AGBL3, AGPAT4, AGR2, AGTR2, ALDH1L2, AMER2, ANGPTL3, ANO3, APOLD1, AQP11, ARC, ARHGAP24, ARHGAP25, ARHGEF1, ARHGEF28, ARHGEF4, ARTN, ASB2, ASIC2, ASPNAT, ATP12A, ATP1A1, ATP2A3, ATP2B1, ATP2C2, ATP6V1C2, BATF3, BCL2L10, BDKRB1, BDNF, BFSP2, BLACAT1, BMF, BNC1, BPIFB3, BPIFB6, BRICD5, BRINP1, BTC, C17orf113, C8A, C8B, CA9, CACNA1B, CALB1, CALCA, CAMK1D, CAPN8, CBX2, CCR7, CCR8, CD7, CDC7, CERK, CH25H, CHRNB4, CHST12, CIMIP1, CLDN5, CLRN1, CMBL, CNTN3, CREM, CRISPLD1, CTNNA3, CTTNBP2, CWH43, CX3CR1, CYP7A1, DAAM1, DAB1, DAPK2, DAPP1, DCX, DDX11, DIO3, DISP2, DMP1, DMRT1, DNAJB9, DPF3, DPYSL4, DRD4, DSC1, DUSP4, DUSP6, DYTN, EAF2, ECEL1, EDN2, EFHD1, EFR3B, EGR1, EGR3, ELF5, ELL, ELMOD1, EPHA8, ETNK1, ETV4, ETV5, EVPL, EXT1, EYA2, FABP3, FAM163A, FAM181A, FGF14, FGF19, FIBIN, FMN2, FRMD3, FRMD4A, FZD1, GAB2, GADL1, GAL3ST2, GALNT9, GATA2, GATA3, GDF15, GFPT2, GFRA3, GJA8, GLCCI1, GLS2, GM2A, GMNN, GNG4, GNPNAT1, GPC4, GPC5, GPM6A, GPR158, GPR171, GPR183, GRB10, GREM1, GRIN2A, HABP2, HEBP2, HECW1, HECW2, HES6, HEY2, HHLA2, HID1, HK2, HS6ST2, HSPA5, HTR1B, HTR1F, IBSP, ICA1, IDI2, IDNK, IGFBP1, IGFN1, IGSF21, IL18RAP, IL23R, IL2RA, INSYN2A, IP6K3, KCNJ15, KCNV1, KIAA0408, KIAA1210, KIF1A, KL, KLB, KLHDC7A, KMO, KNSTRN, LBX2, LGR5, LIMCH1, LNP1, LNX1, LRFN5, LRP8, LRRK2, LURAP1, LZTS1, MANSC4, MAP3K15, MARCHF3, MAST4, MAT1A, MCF2L2, MCHR2, MCOLN2, MED31, MEGF6, MFSD2A, MGAT4B, MIOX, MKI67, MKRN3, MLNR, MYADML2, MYH15, NANOS1, NBEAL1, NCAPG, NDC80, NEFL, NEIL3, NELFA, NEU4, NHERF2, NKX6-3, NOPCHAP1, NRAP, NRG2, NSD2, NT5DC3, NT5DC4, NTF3, NTN3, OTOG, OTOP3, PACSIN1, PALMD, PATJ, PCGF2, PDE10A, PDE3B, PDE4C, PDK4, PHLDA1, PHLDA2, PIK3AP1, PLA2G4F, PLCD1, PLEKHG1, PLK2, PLPPR4, PLSCR1, POMC, PPFIA4, PPP1R36, PRELID3A, PRKG2, PTGES, PTHLH, PTN, PUS1, QPRT, RAD54L2, RASL11B, RBBP8NL, RBM44, RCAN2, REC114, RGS12, RGS3, RGS7, RHAG, RHOBTB3, RHOU, SALL4, SAMD11, SAMSN1, SCN5A, SCNN1G, SDC1, SELE, SFN, SGK3, SGO1, SH3TC1, SHANK3, SHC4, SHROOM1, SLC13A2, SLC20A1, SLC22A4, SLC25A15, SLC25A30, SLC29A4, SLC2A14, SLC35F2, SLC35F3, SLC41A2, SLC4A11, SLC5A9, SLC6A14, SLC6A17, SLC7A5, SLC9B2, SLCO2A1, SLIT2, SNAP91, SNX8, SOSTDC1, SOX13, SOX17, SPP1, SPRY1, SPRY4, SPTLC3, SRM, STC2, SV2B, SYN3, TBXA2R, TBXT, TC2N, TCERG1L, TCF24, TENM1, TFCP2L1, THRB, TK1, TMEM271, TMOD1, TNFRSF18, TNFSF10, TNFSF13B, TNFSF15, TNNT3, TOP1, TRAF1, TRAF3IP3, TRIB2, TRIM35, TRPC7, TSHZ1, UBE2R2, UBE3D, ULK1, UNC13C, USH1C, USP13, VAMP2, VANGL2, VEGFA, VEGFC, VLDLR, WDR72, WNT11, WNT7A, WSCD1, ZC3HAV1, ZNF385C, ZNF503, ZPLD1

Column: mmc3.xlsx-DEGs_EMvsRG1-Genes
Genes (919): A4GNT, AADAC, AASS, ABCB1, ABCC4, ACCSL, ACER1, ACTC1, ACVRL1, ADAM19, ADAMDEC1, ADAMTS17, ADAMTS18, ADAMTSL1, ADAMTSL3, ADD2, ADGRA2, ADGRG2, ADGRL3, ADM2, ADPRHL1, ADRA2A, AGBL1, AGBL3, AGK, AGPAT4, AGR2, AGR3, AHCYL2, AIFM2, AKR1B10, ALG12, ALK, ALOX5, ALPL, AMD1, AMDHD1, AMER2, AMH, ANGPT2, ANGPTL2, ANGPTL3, ANGPTL4, ANK1, ANK2, ANKEF1, ANKRD13B, ANKRD22, ANKRD55, ANKS1B, ANO3, ANTXR1, ANXA8L1, AP1S3, APLN, APOD, APOLD1, AQP11, ARAP2, ARC, ARHGAP19, ARHGAP25, ARHGEF1, ARHGEF33, ARHGEF4, ARHGEF7, ARK2C, ARSI, ARTN, ASB11, ASB2, ASIC2, ASPHD1, ASPNAT, ASRGL1, ASTN1, ATF3, ATP13A5, ATP1A1, ATP2A3, ATP2B1, ATP2B2, ATP2C2, ATP6V0D2, ATP6V1C2, ATP6V1E1, ATP6V1G3, AXL, B3GALT2, B3GNT2, B3GNT4, B3GNT5, B3GNT7, BAIAP2L2, BAMBI, BBOX1, BCAN, BCAS1, BCL2, BCO1, BCO2, BDNF, BHLHA15, BHLHE40, BHLHE41, BLACAT1, BMF, BMP3, BMP4, BORA, BPIFB2, BPIFB3, BPIFB4, BPIFB6, BRICD5, BTC, BTG2, C14orf180, C16orf89, C17orf113, C1QTNF6, C2CD4A, C2CD4C, C2CD5, C4A, C5, C8A, CA12, CA2, CA8, CA9, CACNA1B, CACNA1C, CACNA1E, CALB1, CALCA, CALHM4, CAPN8, CASQ2, CBLN2, CBX2, CBX6, CCDC169, CCDC25, CCDC34, CCK, CCL19, CCL4, CCN1, CCN2, CCN3, CCNB1, CCNB3, CCR6, CCR8, CCSAP, CD164, CD28, CD5, CD82, CD83, CD9, CDC7, CDH12, CDH2, CDH22, CDH6, CELSR2, CEMIP, CENPX, CERK, CERS4, CHRD, CHRNB3, CHRNB4, CHST15, CHST3, CIART, CISH, CKB, CLCN2, CLDN10, CLDN5, CLRN1, CLUL1, CNKSR3, CNTN3, COCH, COL13A1, COL1A1, COL21A1, COL25A1, COL4A4, COL5A2, COL7A1, COMT, COMTD1, CRELD2, CREM, CRHBP, CRIP1, CRISP2, CRISPLD1, CRYBA2, CRYBB1, CSPG5, CTLA4, CTNNA3, CTSA, CTTNBP2, CWH43, CXCR4, CYP26B1, CYP7A1, DAB1, DAPP1, DCLK2, DCX, DDC, DDX11, DENND11, DERL3, DHDH, DHRS11, DIO3, DIRAS2, DLGAP5, DMP1, DMRTB1, DNAJB8, DNAJB9, DNAJC3, DNTT, DNTTIP2, DOCK4, DPY19L1, DRC5, DRD4, DSC1, DSE, DUSP4, DUSP6, EAF2, ECEL1, ECT2, EDARADD, EDNRA, EFNA2, EFR3B, EGFL6, EGR1, EGR3, EIF2A, ELAVL4, ELF5, ELL, ELOVL4, ENDOD1, ENDOU, ENTPD2, EPS8, ERBB3, ERBB4, ERICH6, ERMP1, ERO1B, ERP29, ESRRB, ESYT3, ETNK1, ETNK2, ETV4, ETV5, EVPL, EXD1, EXT1, EYA2, F12, FABP3, FADS6, FAIM2, FAM163A, FAM178B, FAM181A, FARP1, FGF19, FHDC1, FIBIN, FICD, FLRT1, FLT1, FMN2, FOXM1, FRAS1, FREM2, FRMD3, FRMD4A, FSTL4, FTCD, FUT8, FZD1, GAB2, GAD2, GADD45G, GADL1, GAL3ST2, GALNT14, GALNT15, GASK1B, GATA3, GCK, GDF11, GDF15, GFRA1, GFRA3, GHRHR, GJA8, GJB1, GLB1L2, GLCCI1, GM2A, GMNN, GNG4, GNPNAT1, GNRHR, GPAT2, GPC4, GPC5, GPM6A, GPNMB, GPR27, GPR37L1, GPRIN2, GPT2, GRB10, GREM1, GRID1, GRIN2A, GRIP2, GRM4, GSN, GUCA1A, GUCY2C, HABP2, HABP4, HAL, HAPLN2, HAS2, HCN4, HEBP2, HECW1, HECW2, HEG1, HEPH, HERPUD1, HEY1, HEY2, HEYL, HFM1, HGF, HHLA2, HID1, HIPK2, HK2, HMGCL, HNF1A, HOXA2, HOXB1, HPCAL1, HS6ST2, HSD17B12, HSF5, HSFX2, HSP90B1, HSPA13, HSPA5, HTR1B, HTR1F, HTR4, HYOU1, IBSP, ICA1, ICOS, IDNK, IGFBP1, IGFN1, IGSF21, IKZF3, IL10RA, IL12B, IL12RB1, IL6R, INHBB, INSRR, INSYN1, INSYN2A, IP6K3, IPPK, IQGAP2, IRF4, ISX, ISYNA1, ITGA2, ITGA5, ITGB3, ITGB6, KBTBD11, KBTBD12, KCNA1, KCNA2, KCNA6, KCND2, KCNG1, KCNH5, KCNJ15, KCNK12, KCNK7, KCNQ5, KCNV1, KCTD17, KDM4C, KDSR, KIAA0319, KIAA0408, KIAA0753, KIAA1210, KIF12, KIT, KL, KLB, KLHDC7A, KLHDC8A, KLHL25, KNSTRN, KRT18, KRT24, KRT75, LAG3, LAMP3, LBX2, LCAT, LCT, LDB3, LEPR, LGR5, LIF, LIMCH1, LIPI, LMAN1L, LMBR1L, LMO4, LOC102724197, LOXL4, LPAR1, LRFN2, LRFN5, LRIT1, LRP1B, LRP8, LRRC43, LRRC56, LSMEM1, LTC4S, LURAP1, LY86, LZTS1, MAB21L4, MADCAM1, MAL2, MANSC4, MAP2K6, MAP3K15, MAPK4, MARCHF3, MARCKSL1, MAST4, MAT1A, MATK, MATN3, MCF2L2, MCFD2, MCHR2, MCMDC2, MCOLN2, MED12L, MED13L, MED31, MEGF11, MEGF6, MEX3A, MFAP2, MFSD2A, MGAM, MGAT4B, MICALL2, MIDN, MINAR1, MINDY4B, MIOX, MKI67, MKRN3, MLXIP, MMEL1, MMP1, MMP10, MOCOS, MPND, MSLN, MSRB3, MSS51, MTHFD1L, MTURN, MUC13, MVK, MYC, MYCL, MYH15, MYL10, MYL4, MYO15A, MYO19, MYO1B, MYO3B, MYO5B, MZB1, NAA38, NABP1, NANOS1, NBEAL1, NCAPG, NDC80, NELFA, NES, NEU2, NEU4, NGEF, NGFR, NHERF2, NHLH1, NIPAL1, NKAIN1, NKAIN4, NKX6-3, NMRAL1, NOCT, NOPCHAP1, NOX1, NOX4, NPPC, NPTX1, NPTX2, NPTXR, NR1D1, NR1D2, NR1H4, NRAP, NRG2, NRIP2, NSD2, NT5C1A, NT5DC3, NT5DC4, NTF3, NTN3, NTS, NUSAP1, NXNL2, OPCML, OPHN1, OPN4, OR52B2, OSBP2, OSBPL3, OTOG, OTOP2, OTOP3, OTUD7A, OVOL3, OXTR, P2RX1, P2RX2, P2RX7, P4HA2, PACSIN1, PAQR9, PATJ, PCARE, PCDH17, PCDH19, PCDH7, PCTP, PCYOX1L, PDE10A, PDE3B, PDE4C, PDE6B, PDE9A, PDIA4, PDIA5, PDIA6, PDK4, PDLIM1, PDP1, PDXK, PDZD2, PENK, PER3, PHF19, PHGDH, PHYHIPL, PI15, PIK3AP1, PITPNM3, PKHD1, PLA2G4B, PLA2G4F, PLAAT1, PLCD1, PLCD4, PLD5, PLEKHA6, PLEKHG1, PLEKHN1, PLEKHO1, PLK2, PLK4, PLPPR4, PLS3, PLSCR5, PNPLA2, PODN, POFUT3, POMC, POU1F1, PPDPFL, PPP1R1C, PPRC1, PRIMA1, PRKG2, PROCR, PRODH, PRPS2, PRR16, PRR35, PTGFR, PTN, PTPRB, PUS1, PYGO1, PYROXD2, QRFPR, RAB17, RAB31, RAD54L, RAD54L2, RALYL, RAPGEF3, RASD1, RASL11B, RASSF10, RBBP7, RBFOX3, RBM44, RCAN1, RCAN2, RD3, RDH10, REC114, RET, RGCC, RGR, RGS12, RGS20, RGS3, RGS7, RHOBTB1, RHOBTB3, RHOQ, RHOU, RNF19B, RNF2, RNF223, ROBO1, RSAD2, RUBCNL, SACS, SALL4, SAMD10, SAMD11, SAMD7, SATB1, SCARA3, SCG2, SCG3, SCG5, SCN5A, SCNN1B, SCNN1G, SCUBE2, SDC1, SDC3, SDF2L1, SDK1, SEC61A1, SEC61G, SEL1L, SELENBP1, SELENOT, SEMA3F, SEMA3G, SEPTIN3, SESN3, SFMBT2, SFRP1, SGCG, SGK1, SGK3, SGO1, SGSM1, SH2B1, SH3BGR, SH3BGRL3, SH3PXD2A, SH3RF2, SH3TC1, SHANK3, SHC2, SHC4, SHE, SHISA9, SHISAL1, SHISAL2A, SIK2, SINHCAF, SLA2, SLAMF8, SLC13A2, SLC13A5, SLC16A10, SLC16A3, SLC16A5, SLC17A9, SLC20A1, SLC22A4, SLC24A4, SLC25A15, SLC25A30, SLC25A38, SLC26A4, SLC26A9, SLC29A3, SLC29A4, SLC2A14, SLC33A1, SLC35A3, SLC35B1, SLC35B4, SLC35C1, SLC35F2, SLC35F3, SLC38A4, SLC38A8, SLC41A1, SLC41A2, SLC41A3, SLC43A3, SLC46A1, SLC4A11, SLC4A7, SLC4A9, SLC5A6, SLC5A9, SLC6A11, SLC6A15, SLC6A17, SLC7A10, SLC7A2, SLC7A5, SLC9B2, SLCO1C1, SLCO2A1, SLCO4C1, SMC1B, SMC2, SMCO4, SMOX, SNAP91, SNCB, SNPH, SNX8, SOSTDC1, SOX13, SOX17, SOX6, SOX8, SPARCL1, SPEG, SPINT4, SPP1, SPR, SPRY1, SPRY3, SPRY4, SPTLC3, SPTSSB, SRD5A2, SRGAP1, SRL, SRM, SS18L1, ST6GAL1, ST8SIA1, STAT1, STMN1, STX19, SUCNR1, SULT6B1, SV2B, SYN3, SYT15, SYT16, SYT17, SYT6, SYT7, SYTL4, TAFA2, TBPL2, TBXAS1, TBXT, TC2N, TCAP, TCERG1L, TCF24, TCF7, TENM1, TENT5B, TENT5D, TESC, TESPA1, TET3, TFCP2L1, TGM4, TLL2, TM6SF1, TMC3, TMCC3, TMED3, TMEM100, TMEM106C, TMEM121, TMEM151B, TMEM158, TMEM170B, TMEM184A, TMEM240, TMEM255B, TMEM271, TMEM41B, TMEM51, TMOD2, TMPRSS6, TNFAIP6, TNFRSF6B, TNFSF10, TNFSF15, TNIK, TNNT3, TOP1, TPPP, TPST2, TPTE, TRAF1, TRDN, TRIB1, TRIB2, TRIM35, TRIM9, TRPA1, TRPC7, TSKU, TSPAN6, TSPAN7, TSPAN8, TTR, TTYH1, TUBAL3, TYRP1, UBA5, UBE2R2, UBE3D, UGCG, UGT1A1, UNC13C, UNC79, USH1C, USH1G, VANGL2, VDR, VEGFA, VGLL3, VLDLR, VSIG1, WDR72, WEE2, WHRN, WNT11, WNT16, WNT5B, WNT7A, WSCD2, XKRX, ZC3H12D, ZC3HAV1, ZFYVE9, ZNF185, ZNF385C, ZNF503, ZNF703, ZPLD1

Column: mmc3.xlsx-DEGs_EMvsRG2-Genes
Genes (1095): A4GNT, AADAC, ABAT, ABCB1, ABCC4, ABLIM2, ABTB2, ACAN, ACCSL, ACE, ACER1, ACSBG1, ACSL6, ACSM4, ACVR2B, ACVRL1, ACY1, ADA2, ADAM19, ADAMDEC1, ADAMTS17, ADAMTS18, ADAMTS7, ADAMTSL1, ADAMTSL3, ADCK5, ADGRA2, ADGRV1, ADM2, ADPRHL1, ADRA2A, AFP, AGBL3, AGK, AGPAT4, AGR2, AGR3, AHCYL2, AIFM2, AIFM3, AKR1B10, ALG12, ALPK3, ALPL, AMD1, AMER2, AMH, ANGPTL2, ANGPTL3, ANKDD1A, ANKEF1, ANKRD13B, ANKRD22, ANKS1B, ANO3, ANTXR1, ANXA8L1, AP1S3, AP2M1, AP2S1, APOD, AQP11, ARAP2, ARFGAP1, ARHGAP25, ARHGAP39, ARHGEF1, ARHGEF33, ARHGEF4, ARHGEF9, ARK2C, ARL10, ARMH4, ARSI, ARTN, ARVCF, ASB11, ASB2, ASB5, ASIC2, ASIC4, ASMT, ASPNAT, ASRGL1, ASTN1, ATF3, ATP13A5, ATP1A1, ATP2A3, ATP2B1, ATP2B2, ATP2C2, ATP6V0A4, ATP6V0D2, ATP6V1C2, ATP6V1E1, ATP6V1G3, ATP8B3, AXL, B3GNT7, B3GNT9, B4GALNT4, BAIAP2L2, BAMBI, BARX2, BBOX1, BCAN, BCAR3, BCAS1, BCL2, BCO1, BCO2, BDNF, BEGAIN, BEND3, BFSP1, BHLHA15, BHLHE40, BHLHE41, BIRC7, BLACAT1, BMAL1, BMF, BMP4, BNC1, BPIFB2, BPIFB3, BPIFB4, BPIFB6, BRICD5, BTBD17, BTC, BTG2, BTN3A2, C14orf180, C15orf62, C16orf89, C17orf113, C17orf58, C1QTNF3, C2CD4A, C2CD4C, C4A, C5, C7, C8A, C8B, CA8, CA9, CACNA1E, CACNG2, CACNG5, CALB1, CALCA, CALN1, CALR, CANX, CAPN6, CAPN8, CASQ2, CAV2, CBLN2, CBX2, CBX6, CBY2, CCDC102B, CCDC110, CCDC14, CCDC198, CCDC25, CCDC34, CCK, CCL4, CCM2L, CCN2, CCN3, CCR7, CCR8, CCSAP, CD274, CD55, CD79B, CD82, CD83, CD9, CDC7, CDH12, CDH17, CDH2, CDH22, CDH6, CECR2, CELSR2, CEMIP, CENPX, CEP15, CERK, CERS4, CHAC1, CHAD, CHMP4C, CHRD, CHRNB3, CHRNB4, CHST15, CIART, CISH, CKB, CKMT1B, CLCN2, CLDN10, CLDN11, CLDN16, CLDN19, CLRN1, CLSTN2, CLU, CLUL1, CNKSR3, CNTFR, CNTN3, COCH, COG7, COL13A1, COL21A1, COL25A1, COL4A4, COL7A1, COMT, COMTD1, COQ8A, CPXM1, CREB5, CRELD2, CRISP2, CRISPLD1, CRYBA2, CRYBB1, CSMD2, CSMD3, CSPG5, CTBP2, CTNNA3, CTTNBP2, CWH43, CXCL12, CYCS, CYP24A1, CYP26B1, CYP7A1, CYSTM1, DAB1, DAGLA, DAPP1, DCDC2, DCLK2, DCX, DDC, DDX11, DEFB4A, DENND11, DERL3, DGKH, DHDH, DHRS11, DHRS7, DIO3, DIRAS1, DIRAS2, DISP2, DLGAP1, DLGAP5, DLK1, DMP1, DNAI1, DNAJB11, DNAJB8, DNAJB9, DNAJC3, DNMT3B, DNTT, DNTTIP2, DOC2B, DOCK4, DPP10, DPY19L1, DPY19L3, DPYS, DRD1, DRD4, DRP2, DSC1, DSG4, DSP, DUOXA2, DUSP4, EAF2, ECEL1, EFNA2, EFR3B, EGFL6, EGR3, EIF2A, ELAVL4, ELL, ELOVL4, EMB, EML5, ENG, ENTPD2, ENTPD5, EPHA5, EPS8, ERBB3, ERBB4, ERICH6, ERLEC1, ERO1B, ERP29, ESCO2, ESR2, ESRRB, ESYT3, ETNK1, ETNK2, ETV4, ETV5, EVPL, EXT1, EYA2, F12, F13A1, F2RL3, FABP3, FADS6, FAIM2, FAM13A, FAM163A, FAM178B, FAM181A, FAM222A, FAM43B, FANCE, FBN3, FCRL4, FETUB, FGB, FGD6, FGF19, FGFBP1, FGG, FHDC1, FHL2, FIBIN, FICD, FKBP11, FKBP4, FKBP6, FLRT1, FLT1, FLVCR2, FMN2, FOS, FOXN1, FRAS1, FREM2, FRMD3, FRMD4A, FSTL4, FTCD, FZD1, GABRR2, GAD2, GADD45G, GADL1, GAL3ST2, GALC, GALNT12, GALNT14, GALNT15, GALR2, GASK1B, GATA3, GCH1, GCK, GCNT7, GDF11, GDF15, GDF9, GFOD1, GFPT2, GFRA3, GHRHR, GJA8, GJB1, GKN2, GLB1L2, GLCCI1, GLDC, GLDN, GLIS3, GLRA1, GM2A, GMNN, GNAL, GNAT3, GNB3, GNG4, GNPNAT1, GNRHR, GPAT2, GPC4, GPM6A, GPM6B, GPR162, GPR27, GPR85, GPRC5A, GPRIN2, GPT2, GPX2, GREM1, GRID1, GRIK1, GRIK2, GRIN2A, GRIP2, GRM1, GRM4, GUCA1A, GUCY1A2, GUCY2C, H1-8, HABP2, HABP4, HAPLN2, HAS2, HBEGF, HCN4, HEBP2, HECW1, HECW2, HEG1, HEPACAM, HEPH, HERPUD1, HES1, HEY1, HEYL, HFM1, HHLA2, HID1, HIPK2, HK2, HLF, HM13, HMGCL, HMGCS2, HNF1A, HOXA2, HOXB1, HPCAL1, HPGDS, HRH1, HS6ST2, HSFX2, HSP90B1, HSPA13, HSPA5, HTR1B, HTR1F, HTR2B, HTR4, HYOU1, IBSP, ICA1, ICOSLG, IGF1, IGFBP1, IGFN1, IGSF10, IGSF21, IL10RA, IL12B, IL34, IL6R, INHBA, INHBB, INPP5D, INSYN1, INSYN2A, IPPK, ISM1, ISX, ISYNA1, ITGA5, ITGB3, ITGB5, ITGB6, ITM2C, KBTBD12, KCNA1, KCNA6, KCND2, KCND3, KCNG1, KCNH1, KCNH5, KCNH8, KCNJ15, KCNJ3, KCNK12, KCNK7, KCNQ5, KCNU1, KCNV1, KCTD17, KDM4C, KIAA0408, KIAA0513, KIAA0753, KIAA1210, KIF12, KIF1A, KIRREL3, KIT, KL, KLB, KLHDC7A, KLHL1, KLHL23, KLHL25, KNG1, KNSTRN, KRT10, KRT18, KRT24, KRT7, KRT75, LAMP3, LBX2, LCAT, LCT, LDB3, LEUTX, LGR5, LGR6, LHX1, LIF, LIMCH1, LMAN1L, LMBR1L, LNP1, LOC102724197, LPAR1, LRFN2, LRFN5, LRIT1, LRP1B, LRP8, LRRC56, LRRC75A, LRRN4, LRRTM1, LSMEM1, LTC4S, LURAP1, LY86, LYPD1, LZTS1, M1AP, MAB21L4, MAL, MANF, MANSC4, MAP3K15, MAP3K7CL, MAPK4, MARCHF3, MARCKSL1, MASP2, MAST4, MATN3, MCF2L2, MCFD2, MCHR2, MCOLN2, MDK, MED12L, MED13L, MED27, MED31, MEGF11, MEGF6, MEPE, MFAP2, MFSD2A, MGAT4B, MICALL2, MINDY4B, MIOX, MKI67, MKRN3, MLH1, MLLT11, MMEL1, MMP1, MMP10, MMP17, MOB3B, MOCOS, MOXD1, MPL, MPND, MRAS, MSLN, MSRB3, MSS51, MTURN, MVK, MYADML2, MYH15, MYL10, MYL2, MYO15A, MYO19, MYO1B, MYO3B, MYO5B, MYRFL, NABP1, NACAD, NBEAL1, NDC80, NDRG1, NDST3, NEBL, NEFL, NELFA, NES, NEU2, NEU4, NFIL3, NGEF, NHERF2, NHLH1, NIPA1, NIPAL1, NKAIN1, NKAIN4, NKIRAS2, NKX2-3, NKX6-3, NOS3, NOX1, NOX4, NPAS2, NPM3, NPSR1, NPTX1, NPTX2, NPTXR, NQO1, NR1D1, NR1D2, NR1H4, NRAP, NRIP2, NRXN3, NSD2, NT5DC3, NT5DC4, NTM, NTN3, NTS, NWD2, NXNL2, NXPH2, OPCML, OPHN1, OPN4, OSBP2, OSBPL3, OTOF, OTOG, OTOP2, OTOP3, OTUD7A, OVOL3, OXTR, P2RX2, P2RX7, P2RY14, P2RY2, P4HA2, P4HB, PACSIN1, PAK1, PAM, PANX2, PAQR7, PAQR9, PARS2, PATJ, PCARE, PCDH11X, PCDH19, PCDH7, PCDH9, PCGF2, PCNX2, PDE10A, PDE3B, PDE6B, PDE8B, PDE9A, PDGFB, PDIA2, PDIA3, PDIA4, PDIA6, PDK4, PDLIM1, PDP1, PDXK, PDZD2, PDZRN4, PER2, PER3, PHEX, PHGDH, PHLDA1, PID1, PIK3AP1, PITPNM3, PKP2, PLA2G15, PLA2G4F, PLAU, PLCD1, PLCD4, PLCG1, PLEKHA6, PLEKHN1, PLK4, PLPPR3, PLPPR4, PLS1, PLS3, PLXNB3, PNPLA2, PODXL, POMC, POPDC1, POU1F1, POU2AF1, PPP1R13B, PPP1R1A, PPP1R1C, PPP1R9A, PRDX4, PRIMA1, PRKAR2B, PRKG2, PRODH, PROK2, PROKR1, PROM2, PRR16, PRR35, PRRG1, PRSS55, PSAT1, PTGES, PTGS1, PTK6, PTN, PTPRB, PTPRD, PTPRE, PTPRO, PTPRT, PTX3, PYGO1, QRFPR, RAB17, RAB31, RAD54L, RAD54L2, RALYL, RAP1GAP, RAPGEF3, RAPGEF4, RASD1, RASGEF1B, RASL10A, RASL11B, RASSF10, RBFOX3, RBM44, RCAN1, RD3, RD3L, REC114, REPS1, RET, RFFL, RGCC, RGN, RGR, RGS12, RGS3, RGS6, RGS7, RGS8, RHOBTB1, RHOBTB3, RHOQ, RHOU, RIMBP2, RIMS1, RNF19B, RNF2, RNF208, ROBO1, ROBO2, ROS1, RTN4R, RTN4RL1, RUBCNL, RXFP1, RXRG, SALL4, SAMD10, SAMD7, SATB1, SCARA3, SCG2, SCG3, SCN5A, SCNN1B, SCNN1G, SCUBE2, SDF2L1, SDK1, SEC11C, SEC61A1, SEC61G, SEL1L, SELENBP1, SELENOT, SEMA3E, SEMA3F, SEMA3G, SEPSECS, SEPTIN3, SERINC4, SERP1, SERPINB2, SFRP1, SGCG, SGK1, SGK3, SGO1, SGSM1, SH2B1, SH3BGR, SH3BGRL2, SH3BGRL3, SH3RF2, SH3TC1, SHANK3, SHC2, SHC4, SHE, SHISA9, SHISAL1, SHISAL2A, SIDT1, SIGLEC15, SIK1, SIK2, SLA2, SLC13A2, SLC13A5, SLC15A5, SLC16A10, SLC16A4, SLC16A5, SLC17A9, SLC19A2, SLC20A1, SLC22A4, SLC25A15, SLC25A30, SLC25A38, SLC26A1, SLC26A4, SLC26A9, SLC29A4, SLC2A1, SLC2A14, SLC33A1, SLC35A3, SLC35B1, SLC35B4, SLC35C1, SLC35F2, SLC38A8, SLC41A2, SLC41A3, SLC43A3, SLC45A2, SLC46A1, SLC4A2, SLC4A7, SLC4A9, SLC5A3, SLC5A6, SLC5A9, SLC68A1, SLC6A1, SLC6A15, SLC6A17, SLC6A8, SLC7A10, SLC7A11, SLC7A2, SLC7A4, SLC7A5, SLC9B2, SLCO1C1, SLCO2A1, SLURP1, SMC1B, SMCO4, SMOX, SMTN, SMYD1, SNAP91, SNCB, SNX8, SOCS4, SORCS2, SOSTDC1, SOX13, SOX17, SOX6, SOX8, SPEG, SPON1, SPP1, SPP2, SPR, SPRY3, SPRY4, SPTLC3, SPTSSB, SRD5A2, SRL, SRM, SSR1, SSTR1, ST3GAL3, ST3GAL5, ST6GAL1, ST8SIA1, STAT1, STEAP3, STING1, STMN1, SUCNR1, SULT6B1, SV2B, SYN3, SYT15, SYT16, SYT17, SYT6, SYT7, SYT9, SYTL4, TASL, TBC1D16, TBPL2, TBXAS1, TBXT, TC2N, TCEA3, TCERG1L, TCIM, TENM1, TENT5B, TENT5D, TESC, TESPA1, TEX47, TFCP2L1, TFF3, TGIF1, TGM4, THSD7B, TIMP3, TLL1, TLL2, TM6SF1, TMCC3, TMED2, TMED3, TMEM100, TMEM106C, TMEM121, TMEM151B, TMEM154, TMEM170B, TMEM179, TMEM184A, TMEM240, TMEM41B, TMEM45B, TMOD2, TNFAIP6, TNFRSF6B, TNFSF10, TNFSF13B, TNFSF15, TNIK, TNNT3, TNS4, TOP1, TPST2, TPTE, TRAF1, TRAM1L1, TRIB2, TRIM29, TRIM35, TRIM9, TRPA1, TRPC5, TRPC7, TRPM6, TRPM8, TSPAN6, TSPAN7, TSPAN8, TTC36, TTC4, TTYH1, TUBA3E, TUBAL3, TUBB6, TYRP1, UBA5, UBE2L6, UBE2R2, UBE3D, UCN3, UGCG, UGT1A1, UNC13C, UNC79, UPK3A, UPP2, USH1C, USP13, USP35, UTS2, UTS2R, VAMP1, VANGL2, VDR, VGLL3, VLDLR, VOPP1, VRTN, VSIG1, WDR72, WEE2, WIF1, WNT11, WNT16, WNT5B, WNT8A, WNT9A, WSCD2, XKRX, ZC3HAV1, ZDHHC2, ZFYVE9, ZMAT4, ZNF185, ZNF385C, ZNRF3, ZPLD1
